Gene lists read by software from the paper's tables and supplementary files (Rummagene). Names were converted to human gene symbols, whatever the organism studied; row order is not kept.

Genes (6): ATP8A2, CIT, MATN1, MET, MTG1, WDTC1
Column: ci5c00462.nxml-1-Metabolite

Paper: PMC12152931
